Paper: PMC10859418
Gene lists read by software from the paper's tables and supplementary files (Rummagene). Names were converted to human gene symbols, whatever the organism studied; row order is not kept.

Column: fncel-18-1355557.nxml-TABLE_1-PET_target
Genes (6): CSF1R, MT-CO1, P2RX7, P2RY12, S1PR1, TSPO
